Source: Rummagene, which extracts columns of genes from supplementary tables. Genes are given as human symbols even where the study used another organism, and not in the table's order.

Genes (9): GFM1, LIG3, POLR2B, METAP1, HNRNPA2B1, RPS11, XRN1, TNPO1, MRPS5
Column: Table3.xlsx-mRNA-TF-mRNA

Genes (48): RAD21, ESR1, ZBTB33, USF1, CDK9, GABPA, HSF1, GATA1, BCL6, ERG, CREB1, HNF4A, CTCF, EP300, POLR2A, MYC, MAX, MYCN, FOXA1, GATA6, KMT2A, ETS1, TBP, ELF1, MXI1, IRF1, FOXA2, E2F1, USF2, YY1, RUNX1, MNT, GATA2, BRD2, SPI1, NRF1, ZNF274, EBF1, EGR1, CEBPB, REST, ESRRA, RELA, SUPT5H, CEBPA, E2F6, FOS, NELFA
Column: Table3.xlsx-mRNA-TF-TF

Genes (10): HNRNPA2B1, TNPO1, GART, METAP1, XRN1, POLR2B, MRPS5, LIG3, AGK, GFM1
Column: Table3.xlsx-mRNA-RBP-mRNA

Genes (43): PRPF8, ELAVL1, IGF2BP1, YTHDC1, TARDBP, SOX2, RBMX, G3BP1, SRSF7, MTDH, YTHDF1, DDX3X, U2AF1, SP1, HNRNPC, RBM15, RBM10, U2AF2, RBM15B, IGF2BP3, IGF2BP2, WDR4, KHDRBS2, ZC3H7B, EIF4A3, CSTF2, RNPS1, DDX54, CPSF7, CPSF6, HNRNPU, CSTF2T, NUDT21, FUS, HNRNPA2B1, FIP1L1, KHSRP, EWSR1, PTBP1, RBM7, ALYREF, SCAF4, SCAF8
Column: Table3.xlsx-mRNA-RBP-RBP

Genes (8): LIG3, MRPS5, HNRNPA2B1, GART, TNPO1, GFM1, RPS11, POLR2B
Column: Table3.xlsx-mRNA-Drug-mRNA

Genes (1631): DNAJA1, PDK1, GFPT2, NAA10, GRWD1, TOR1AIP2, CORO1C, YME1L1, MYO1B, BLVRA, BAX, PDCD6IP, TOMM40, SEC61A1, BCAT2, DDX54, EIF3D, NT5C2, GMPPA, ACOX1, LGALS1, RCC2, NDUFS7, EIF2AK2, PPARGC1A, AP3M1, DDX23, B3GAT3, YWHAZ, TSR1, ATG9A, SMURF1, ZBTB17, ATP5F1A, RNPEP, PPP2R2A, P4HA2, OXCT1, ATG4D, TSC2, HTRA2, SNRNP200, NARS1, CDIPT, STK26, CDC34, TUBA8, RELA, RPS2, DDB1, GPD2, SMS, RNF31, PSMC3, METTL17, GSPT1, PRDX6, FIS1, ESYT2, SCAMP3, BCAS3, DSP, MBOAT7, RAP1B, TAF5, PSMC5, IL25, UBE2Z, REEP5, CLEC16A, PAFAH1B1, SENP3, PSMD6, AARS1, FBL, VIM, DPM1, TRIM28, LGALS3BP, MAP4K4, PTEN, VPS37A, SEC24A, ARHGAP1, CAD, USP36, NPLOC4, HNRNPF, DRG1, NDUFA10, XRN1, MAPK8, FNIP2, GTPBP1, SEH1L, NIPSNAP2, RPL4, ALDH18A1, PFKM, PRIM2, COQ6, SRPK1, SLC25A22, CLPB, MTCH2, PKN1, AHSG, PIGK, HSPD1, OPTN, IRGM, ABHD12, NOP2, RAD23B, YWHAG, SEPTIN7, NAA15, PRKDC, SPTLC1, RPL18A, ACACA, HAUS4, MFF, DISC1, HUWE1, CCT2, SEPTIN9, RPS6, IARS2, MAP2K1, NR1D1, LYAR, CSDE1, USP47, HGH1, TSLIG3A, PCYOX1, PSMD4, CUL4B, RTCB, AKAP11, MAGT1, NLE1, DAP3, RPN1, CISD1, HSPA9, CALU, FANCC, SCD, CALR, YARS1, RPL10A, ACTR2, PRPF31, IDH3B, RACK1, HNRNPH2, DNPEP, TFRC, RPTOR, RPL13A, WDR70, RNF121, STT3B, PDP1, SRRT, PMS2, RANGAP1, WDR46, FDXR, HLA-C, LMNA, PUM2, AGO2, WDR45, LRRC59, CCT7, ALDH9A1, ACAD11, GFM1, TLN1, NR4A1, HAT1, DDX18, SHMT2, WASHC4, RPSA, KIAA1671, CUL5, RCC1L, PPP5C, BST2, FAF2, LRCH2, HPRT1, PPOX, MTX1, PLCG1, RPL9, IAPP, TMEM11, CFAP20, ARL6IP5, PC, MAPK3, EMC4, ARFIP2, EIF3L, LMO7, ACBD3, FADS3, HNRNPM, ADH5, HMGCS1, NFKB2, EMD, UBXN6, PYGL, TES, BZW2, CTNNBL1, TBL2, SRC, DDX56, GOLGA4, RPL10, C9orf72, PTBP1, FTMT, ACTN4, AP2A1, HCCS, EEF2, TRMT10C, GABARAP, PGK1, SLC16A1, TPP2, SRPRA, DHRS7B, LANCL1, NDUFA9, RTN3, ATG13, PLSCR1, ERAL1, EARS2, GNA11, PYCR1, MTPAP, GAPDH, EIF3I, SARS1, LAP3, PSMC4, THOP1, GOT2, DDX3X, PSMD14, MAEA, TOP1, CIAO1, IPO5, DNAJA3, GTF3C5, TNF, TSLIG3B, SRSF1, AAAS, RPL32, DLST, LMNB1, MON1A, RNH1, RPS25, TAX1BP1, NKAP, RPS12, BLOC1S1, CREB1, ATP6V1B2, THUMPD3, BAG2, HNRNPR, TPT1, LIG3, DHX15, ATP5PB, OSBPL9, FXR2, KMT2C, EPPK1, SNAP47, WFS1, FBXW7, RMC1, TRNT1, CDK11A, U2SURP, ATM, HSPA4L, RO60, USP8, AMBRA1, TBCE, STEAP3, PABPC4, ALDOA, BABAM2, DYNC1H1, STUB1, PRPF8, GART, DTL, SACM1L, TMEM33, DDB2, RBM39, TBC1D24, PRPSAP1, MRI1, MAPK1, DTYMK, TECR, STT3A, TOMM22, ETFB, ACOT9, ALDH5A1, VDAC2, STK4, RECQL, POLR2B, ANXA5, ASNS, EIF5B, TGM2, UAP1L1, UBLCP1, TGFB1, FLNB, AKAP8L, UPF1, PIGT, SLC3A2, ABCB10, XRCC6, UCHL1, TUBB4A, SAMM50, MRPS16, BSG, CKB, ATIC, COPG1, FMR1, MLF2, AP1G1, AKR1E2, WDR18, CYP20A1, CUL3, GRN, PIK3C3, PGD, PRPF6, EIF3F, SGPL1, ATP1B1, RFC3, CNN3, MAP1LC3B, TMX3, XIAP, TFEB, HSDL2, HNRNPA2B1, CAPZB, PARP1, PRPF3, ENO1, CSTF1, PAICS, L2HGDH, TOMM20, C1QBP, ACADVL, ATP2A2, NONO, VPS26B, HYOU1, RPL11, MTFP1, CTPS1, FBXO7, SDHA, TOMM5, CKAP4, NME6, BEX2, DPYSL2, ADSL, GDI2, SPTBN1, HSP90B1, ACSL3, BIRC2, GBF1, LONP2, STK38, EED, KPNA4, DPP3, PSMA7, USP35, ADPGK, RFC2, APOB, DAZAP1, RBM25, PPP3CA, TUBG1, CCT4, PALLD, SIRT2, BNIP3L, EIF3A, SNX9, RHOT2, BCS1L, EML2, EPS8L2, PPFIA1, NADSYN1, CUL4A, LRRC47, ALDH3A2, EHD1, DDX49, PRKD2, PRKCD, TP53, IQGAP1, CSK, CBL, TOMM6, BLMH, ACIN1, YWHAB, VDAC3, CAP1, MBNL2, ALDH2, SPATA33, PGM3, NXN, FYCO1, NELFB, EIF2S3, CLPTM1L, SNX30, MAP1LC3A, OSBPL5, PDK3, IRF3, SLC25A25, PAF1, KPNA5, OXSR1, ADAM17, SRP72, CSNK2A2, KHDRBS1, NDUFAF4, IRAK1, ULK1, HMGB1, GMDS, SNX1, RBBP4, SREBF1, RANBP2, RPL38, ADD3, MT-ND5, SNX4, EIF3B, DHX38, RPS3A, SEC63, SRSF6, MUL1, GNAI2, EEF1G, APAF1, ATP5IF1, UBE2N, EPHX1, PA2G4, NSF, RIGI, RRM1, XRCC5, PRKAA2, SIAH3, NDRG1, NARF, RPS23, SEC24C, RTN4, NUP205, TOMM7, NAE1, CBR1, COPB2, U2AF2, FBXL18, DNM1L, NAMPT, AHSA1, RPS8, MCL1, CRTAP, NCAPD2, NUDT19, DNAJC3, PRMT5, EIF4A3, PMPCB, IDH3G, PYGB, MTERF3, HS2ST1, RPL35A, UBR4, SEC16A, CCT5, GOSR1, ZFYVE16, YTHDC2, PRKACB, IDH1, CRNKL1, DDX46, SNX3, LBR, PSMC6, GSTP1, PTPN1, STX10, RPA1, FUNDC1, PGM1, PIN1, EIF4G2, MYH9, ALDH16A1, SCFD1, ABCF2, PTGES3, RPL3, DDX21, DIS3, RAB1B, LARS1, TBK1, MOV10, SPTLC2, SLC25A24, SH3GLB1, HP1BP3, PRKN, SLFN11, KIF3B, RDH13, FH, GPCPD1, FADS2, VPS26A, NOP58, SEPTIN10, GANAB, IDH3A, NEXN, RUVBL2, EXOC4, MAPK9, SLC25A1, COX15, USP9X, PRDX4, NUP155, SIRT1, EPB41L3, CHAF1B, HK2, FLOT1, CNDP2, ZC3H18, EEF1A1, MAP2K7, NCLN, UBE2A, PSMD8, PMPCA, ABCE1, VPS13A, RETREG1, ARIH2, KPNA2, PDLIM5, DNM2, RPL21, MTMR9, STAM2, RAN, PTCD3, ATAD3C, ABCF3, EIF4A1, POLD2, ANKRD13A, TUBGCP3, GNB2, PNP, DUSP1, PIP4K2B, HTT, HBD, OSBPL8, DCD, PSPC1, SCRIB, RPL24, ITPR2, U2AF1, FDPS, CHUK, FBXO3, GPSM1, NARS2, HSP90AB1, TBC1D22A, UFL1, CSNK2B, RPL6, SUDS3, NUDCD1, RPLP0, JMJD6, HSPA1L, NEFM, UBA2, TUFM, GTF3C1, IGF2BP3, RHOT1, UBE2D1, CPSF6, KYAT3, TRA2B, UBE2D3, RPL19, MFN1, LMCD1, RPS26, PRIM1, DHX9, DARS1, PGK2, BUB3, TARS1, PHB1, HSPA1A, ANXA2, RCAN1, KIF1A, FEN1, LONP1, ACAD9, MT-ND6, BZW1, GCLC, ANAPC7, SNCA, ATP7B, PHB2, NMD3, BAG4, SF3A2, VCAM1, PRMT1, HNRNPL, SLC25A3, PARD6B, PAK2, TUBAL3, POLD1, SIAH1, PTPN11, EIF4A2, TRIP11, MAT2A, SPHK2, PSMD3, TMEM43, ACTL6A, MRE11, LAMP2, SUCLA2, ST13, GLUD1, SCRN1, MAP1LC3B2, ARMCX3, PRPF19, ATG4A, PUS1, PELO, KDM3B, VPS13D, SESN2, ACTG1, MCM4, OCRL, GLT8D1, FLII, ATG4C, PUF60, PTPMT1, METAP1, TM9SF3, RRAGA, RPS9, FUBP3, NOD2, RCN1, OGT, HSPA4, PPM1G, ILK, EFTUD2, CORO1B, ARF4, ANLN, UBE2E3, SF3B1, TMEM165, CSNK2A1, CDC37, CHCHD3, DLD, EIF2S1, SEC23A, LDHA, SLC12A6, UBB, RPL12, YKT6, ELP3, CDKAL1, MRPL3, RARS1, TRMT1, P4HB, PRKD3, CHD4, SLC25A4, MCMBP, DDX1, PIGS, UBC, SRSF4, FLNC, RPS27L, GNL3, PSMG3, CAPN2, DDX39B, MDH1, USP33, DRG2, HACD3, ACLY, RMP64, GDAP1, TFG, SFPQ, ERO1A, RPL15, DDX47, SCYL1, TARDBP, RAB35, RPL22, THOC2, POFUT1, HSPB1, CA2, FKBP4, TBC1D17, PHGDH, TRIM21, SHPK, KDELR1, KIF5B, ATG2B, TPP1, BCL2L1, CCZ1B, WDHD1, GBA1, AGPS, VDAC1, CERS1, VPS29, FOXO3, SRPRB, POLR2H, PEX13, RIPK1, CAPN11, GRHPR, SFXN1, TAB1, MRPL44, TDRKH, CLIC1, SLC25A10, PSMD12, GFPT1, RSL1D1, KPNB1, RPS18, UGDH, RMDN3, CTBP1, PRCC, DDX39A, MAP1A, GORASP2, WDR12, PGAM1, UMPS, ESYT1, RPS15A, HSD17B10, APBB1, MCM2, RPS16, DERA, KARS1, SRRM2, NCKAP1, EIF2B5, SLC33A1, TRIM26, UGP2, NME4, FASN, RPS17, UBE2J2, CSE1L, ATAD3A, DHX57, NT5DC2, PGS1, PLAA, HRAS, GPS1, TRIM25, SHC1, BLTP3A, YWHAH, SYNE2, YTHDC1, GPHN, WIPI2, DARS2, WDR26, SMU1, ACTN1, USP30, SAR1A, FERMT2, RPS20, ZC3HAV1, NDUFS1, CDC20, GAK, DCAF8, MMS19, SLC25A5, GCC1, OAT, ATP5F1B, BNIP3, EXOSC10, NFE2L2, SRP54, PRKAG1, TUBB2A, DCPH1, ARIH1, CCDC47, ACTB, NAA16, CDC73, ACADSB, POLR3A, PRP4K, RBMX, STOML2, SNX2, HNRNPAB, SPTBN2, WDR77, UBA52, MADD, MST1, MCCC2, MON2, MTARC2, MAVS, SSB, HDAC3, SF1, PSMD2, VPS41, MRPS30, ZFYVE1, AFG2A, CAND1, GAPVD1, TBC1D15, FKBP15, PGM2, HSPA6, SPTAN1, VPS35, EMC1, EHD4, ATP6V1H, PPP2R5C, PSMB2, HSD17B12, STX12, RPS11, MTARC1, LDB1, UBE2D2, GABARAPL2, IGF1, YWHAE, SCO2, WDR6, PITRM1, SRP68, RPL13, GOPC, CLUH, CALCOCO2, MYLK, TSG101, DKC1, IGF2BP1, YBX1, QARS1, LRBA, SHMT1, ARMCX2, G6PD, ELAVL1, TUBA1B, HSPA13, RPL36, SELENBP1, COG6, EIF2B1, PM20D2, UBAP2L, RAB7A, HNRNPA1, HLA-A, BECN1, BAG6, NBN, NDUFV1, NIPSNAP1, ACTR1A, DDX52, GNL2, AIFM1, HS1BP3, SNRNP40, TRIP13, SLC12A4, DDX27, STIP1, HNRNPDL, MSRB2, CCT8, IMPDH2, SLC25A13, TIMM23, SMARCD2, ANO6, ERLIN2, VAC14, HDLBP, NRF1, EIF3C, MAP1LC3C, CAMK2D, RB1CC1, KRT15, MAPKAPK2, RPS3, SDCBP, RBM14, PLEKHA1, MRPS5, MON1B, CYB5R1, PATL1, CDC27, PKN2, FIG4, PARK7, RIMOC1, F13A1, WWOX, FAR1, VAPB, PAPSS2, PDIA6, CLP1, MRPL37, PCBP2, TEX10, TBC1D5, P4HA1, TXN, ANKFY1, PABPC1, LRPPRC, PRPF4, YES1, TOMM70, HIF1A, CRLF3, CANX, FASTKD4, MYO6, DDX5, PDHA1, PRPF38B, FARSA, HDHD5, RFC5, HNRNPA3, ATP6V0D1, EIF4G1, EDC4, PRKAA1, AAMP, PRKAR1A, OSBP, ACTRT1, SUN1, AUP1, NUP214, IVD, RBM12, SEC31A, STRN4, FAF1, CNP, GLS, PRKACA, ZNF512, NOP56, MCM5, CARS1, MTX2, CUL2, HNRNPD, FBXL4, XRN2, CHMP2A, SPATA18, ATG14, MUC1, SLC12A2, HNRNPH1, OAS3, CMAS, HGS, JUP, ALDH7A1, PICALM, UCKL1, RABGAP1, ATG7, LPCAT3, ASS1, MARCHF5, EIF2B3, USP15, CHMP5, CFL1, ZC3H15, CISD2, RAB21, SOAT1, TRAF6, SAE1, RPL7, STX17, ACO2, HNRNPK, WDR41, FECH, UPF2, ACAA2, NUCLEOLIN, AP3B1, ARHGEF2, DYNC1I2, AHCYL1, MAPK15, IKBKG, SAR1B, SF3B2, TARS2, PPP1R7, NEDD4L, APMAP, SMARCA5, SKP2, CORO1A, MCM7, AKT1, POR, ACSL4, EXD2, HNRNPUL1, ARL8B, LRCH4, IDH2, GOT1, SREBF2, TSEN2, SEC24B, TFE3, KHNYN, LDHB, AGK, POLR3B, ABCB7, CYP51A1, RPS5, HK1, DPYSL3, RPL5, OLA1, GALK1, CWC22, CDK5RAP3, DNAJA2, BAK1, TRAFD1, LUC7L3, PPP2R2D, SPG21, SLC2A3, DHFR, PPP2R1A, CLPP, DNMT1, GADD45GIP1, PRKCI, CDK8, ARPC4, RACGAP1, HDGF, SPCS2, KIF11, FBXO22, ACSF3, GLUL, STOM, MRPS9, LRRK2, PCNA, MT-CO2, CNOT4, HNRNPC, UBA3, VPS26C, PSMB5, MAP2K3, DSG2, ATG5, SPECC1, AP1B1, PREP, PNO1, ORC5, ALG1, XPO1, POLA2, KRAS, GOLGB1, GARS1, CDK1, AHCY, ARCN1, WARS1, GATAD2B, USP14, TIGAR, MTOR, ALDH1B1, FASTKD5, HDAC1, ATG4B, KIAA0232, OPA1, VARS1, TRAP1, FSCN1, TAFAZZIN, FLOT2, CD81, TBC1D4, NAT10, EWSR1, NIBAN2, BCL2, FBXW11, VAPA, PI4K2A, TMPO, TTC38, ASMTL, HDAC6, SEC61B, DDI2, PIK3R4, A2M, ACTR10, DPP9, CAT, HMBS, VCP, COASY, ST7, ACAT1, MRPL4, CTTN, SF3A1, PSMD13, MYBBP1A, BYSL, POLR1C, ZNF326, SERPINB6, DEK, TRIP6, PLOD2, SEC62, NUP54, ATXN10, DCTN4, HPF1, RUVBL1, TRAPPC12, TALDO1, FAM20B, CTBP2, NPEPPS, AKAP1, DDX19A, MATR3, BAG5, SEC22B, PKM, GHDC, IGF2R, CARM1, CCAR1, SLC25A12, BET1, ATG2A, SMAD3, G3BP2, DHX30, TUBB2B, COPZ1, PPM1F, ABAT, CAV1, VTN, DDOST, PPFIBP1, IGF2BP2, YARS2, DHX29, GSK3A, HARS2, DDX17, DEF8, CORO7, LMNB2, CCT3, SQSTM1, TUBA1C, DBN1, EIPR1, CLTC, STIM1, HADHB, PDIA3, KEAP1, CPNE1, MCU, SEC23B, GDI1, HSP90AA1, RFWD3, SORD, OCIAD1, SMARCD1, ATP6AP1, USP39, APRT, UBE2G2, EIF3G, SND1, PCBP1, MAGOHB, PANK4, LRRC40, BRIX1, FTSJ3, DPYSL5, DDX6, DOCK7, SMAD2, RAB10, CCT6A, DCXR, CS, PLRG1, TJP2, GNAS, ZDHHC13, BCL2L13, RPL27A, MACROH2A1, PFKL, HADHA, FKBP8, AP1M1, PWP1, DBR1, HSPA8, ZNF277, STXBP1, ATP4A, RTF1, PAPSS1, FUS, ATP6V1G1, TIPE1, NUP85, ARPC2, AP3D1, GTF3C4, TRIM5, CPVL, PIP4K2C, ATAD3B, SWAP70, PPAT, EIF3E, TSPO, UTP18, MTHFD1, NUP88, PGAM5, ARHGEF1, MRPS34, TOM1, ALB, PTRH2, APEH, VPS13C, BBC3, MRPS7, RPS14, EIF2S2, MIOS, MCM6, DNAJC7, VAMP7, MFN2, PFKP, BCCIP, MYO9B, UBE2L3, PES1, TOR1AIP1, HDAC2, TNPO1, MARS1, PLEC, CD55, BCKDHA, WRNIP1, SMARCAD1, ILF2, RAD9A, TUBB4B, COPA, ACTR3, NBR1, WIPI1, VWA8, DIAPH2, RFC1, SERPINH1, TCP1, TRIM27, RPL28, RPL18, STRAP, UVRAG, RPS6KA1, EPS15, MAGED2, ITCH, PDE12, RALGAPA1, TUG1, PREB, ATG12, TLK2, MAP3K7, RNF41, NME1, UQCRC2, ROCK2, CHEK2, RPL29, DYNC1LI1, NLRP3, CAPN1, ETF1, AFG3L2, RBM22, EDC3, GYS1, GNL1, RBBP7, LUC7L2, FAM120A, FXR1, PCK2, MIF, RIC8A, PI4KB, RPS27A, RPL8, UBA1, WDR1, MKRN2, NSDHL, ELP1, DGKE, UQCRC1, VPS16, CSTF3, ILF3, PSMD1, COPB1, GPI, IMMT, TRMU, PSMC1, ABCF1, SARS2, MRPS27, IL24, APP, NFS1, MTA2, ZNF622, SIRT3, CHDH, NDUFS2, STAT3, HNRNPU, RHOA, SNX17, PARL, SNX27, TUBA1A, AP2M1, GCDH, CARS2, PRMT3, TRMT5, GABARAPL1, TBL1XR1, MRPS2, SEPTIN11, SNX6, HACL2, KPNA6, ACTC1, CPT1A, SEPTIN2, MEGF8, NAXE, IARS1, GLB1, PPIB, ATG16L1, SAMHD1, A1BG, NAP1L1, LMAN1, OSBPL11, RPN2, VPS45, CPSF2, TRAF2, TIMM44, NADK2, TUBB6, ANXA1, GMPS, RBBP5, UBE2D4, RPS4X, PRKAR2A, TTLL12, RPL7A, CYC1, MCM3, RPL14, EP300, TCHP, CDKN2A, NFKB1, PHAF1, EPRS1, CTNND1, HBS1L, CDC5L, TUBB, AARS2, VIPAS39, ELAC2, PDK2, PPWD1, RPS6KA3, MIEF1, PPIL4, GOLGA5, ATP6V1A, PINK1, PRPS1, PFAS, LLGL1, NKRF, ABCD3, UBXN1, CPNE3, EPHA2, SERPINB1, FARSB, PSMD11, BCKDK, LTA4H, MAP2K2, STARD7, PHF6, HILPDA, IBA57, NUP93, NDC1, RPL17, SSRP1, THUMPD1, NUP98, MAPK14, AIMP2, PRDX1, SNRNP70, FNTB, UFSP2, RRAGC, RAB11FIP5, AMFR, BAG3, SYNCRIP, RPL34, FLT3, GFAP, MYH11, PPME1, NSUN2, LANCL2, HSPA5, ADSS2, EPB41L5, CLINT1, LARS2, SEPTIN8, PSAT1, KIF3A, HSPH1, WDFY1, ACTBL2, SMC1A, GNA13, SNTB2
Column: DataSheet1.csv--x

Genes (61): G3BP2, PGS1, PALLD, MTHFD1, CNOT4, LMAN1, SNX17, GART, CORO1B, SACM1L, CMAS, PRDX6, HTRA2, NADSYN1, SMARCAD1, GPCPD1, DHRS7B, SFXN1, FYCO1, RTN3, HNRNPA2B1, NCLN, F13A1, GFM1, METAP1, HNRNPL, LUC7L2, GOLGA4, PRKD3, BCKDK, UBA1, RNF31, PRKAA1, TNPO1, SNX1, TBC1D22A, ZC3H18, RPS11, AGK, PLSCR1, TSPO, LIG3, HP1BP3, DEF8, CREB1, RBBP7, GFPT1, GSPT1, POLR2B, ORC5, VDAC3, ATG13, GNAI2, MRPS5, PDCD6IP, COASY, BAX, XRN1, OSBP, IMMT, TRNT1
Column: DataSheet2.csv--x

Paper: PMC11922711
